Paper: PMC9854219
Source: Rummagene, which extracts columns of genes from supplementary tables. Genes are given as human symbols even where the study used another organism, and not in the table's order.

Column: 12886_2023_Article_2774.nxml--Gene
Caption: The reaction mixture (20 μL) contained **1**  Gene primer information of diabetic retinopathy mouse models and HRMECsGene primer information of diabetic retinopathy mouse modelsC5ar1CXCR6C3AR1LPAR1P2RY14CCR4Gene primer information of HRMECs
Genes (5): C3AR1 CCR4 CXCR6 P2RY14 LPAR1
